Gene lists read by software from the paper's tables and supplementary files (Rummagene). Names were converted to human gene symbols, whatever the organism studied; row order is not kept.

Genes (1681): OSGEP, PCYOX1L, FAT1, YAF2, ITGAV, DENND2D, GNB5, OR8B2, ETS1, CFAP20, KRT34, GPATCH11, FAM53B, TMEM273, FAM222A, TLR6, CRLF2, BBS5, NPR1, ALMS1, NDUFV2, FAIM2, CD200R1L, ALPL, MYO5B, DHFR, RLN1, ANKRD26, ARHGAP36, RGS5, ATL2, CSRNP1, ICAM2, LRRC58, SERPING1, TOMM7, MAGI1, ZSCAN12, NR3C1, MYOCD, RAB8B, HOXD10, ARL4A, HSPA13, SYCP2L, PGLS, SH2D4B, POPDC1, PRELP, MCCC2, METTL21A, ZSCAN26, DNASE2B, LGR6, SLC35G1, KLK11, PSD3, RP2, PHETA2, CDC25A, CLDN18, SCAMP4, LPGAT1, CADPS2, SMAD2, UTP23, LCORL, SCAI, NIPA2, RDM1, TMC1, RP1L1, ZNF783, ANKFY1, TBXAS1, MS4A2, FHOD3, ADGRG5, ZEB1, TFPT, ENC1, CCL7, TRIM77, GDI2, TBX22, DYNC1I2, KIAA1549L, WDR31, GJC3, CRYBA4, GRM5, KREMEN1, SPEG, CD59, LDHC, TBC1D25, REPS1, ATPAF2, ABCA5, MAGEA10, COX16, DNAH6, TMEM154, IFT74, MAP1LC3A, TMEM207, ZDHHC17, SPATS2L, PIK3AP1, KBTBD4, STK33, LDB1, DPM2, ERICH1, PPP1R36, PWP1, ZFP42, SFTA2, MFSD12, FNIP2, NPAS2, CD82, CHI3L2, C4orf51, MFN2, GRPR, OR7G3, ADCY9, CD96, TEC, CETN2, TRIM75, NID1, IFFO1, PMP22, MBL2, MMP20, NAPG, ARLN, CEP295, MTUS2, LGALS7B, NCK2, SNX32, SH2D1A, TNFSF18, XPA, FABP1, MAF, OR5F1, PCDHB5, PCDH20, CXCR2, NTAQ1, ULK3, RFX1, FAM3A, ACSL4, CRYBG2, CRISP1, RFC3, PAQR8, CNNM1, BCLAF3, RAB6A, PYHIN1, HOXC8, LEPROTL1, NIPAL4, TTLL5, OR51B4, LIM2, GPR3, GIMAP8, DSG2, IFTAP, SLC22A14, FOXN2, DNAJC14, COX5A, CLDN17, TCIM, C2, USP3, GPR12, SERTM1, SDAD1, NDN, NAA25, NR1D1, MBNL2, KDM1A, ACMSD, TMEM79, MAP2, ZNF514, TMEM164, ZNF709, LGI2, XCR1, OR2V2, NRXN1, TBC1D20, HDGFL1, CFAP184, IGSF9, DNER, STARD3, SLC5A10, PRF1, ZNF829, MTMR3, SCARB2, BORA, ARK2C, CD93, KLHL22, OR6B1, EIF4EBP3, PLPP2, EED, RBM19, SMAD3, TOPORS, HLA-B, STARD6, TMIGD1, ZSWIM1, NETO1, KIAA1217, C22orf39, FAM170A, GAGE10, TFG, LAMP2, MSL3, UBE3B, SERTAD3, TM4SF20, UBAP1, PEX6, GPR22, CHMP1B, MAP3K10, OPN5, KLF3, SH3BGRL, HLA-DOA, ANO6, TRPC4AP, C18orf21, VPS16, CCL1, MTG2, NEDD4L, ELOVL5, OR10Q1, C10orf53, AQR, COPS9, GPR101, FAM163B, TRIM62, CLN8, ADAMTS2, OR5W2, RNF222, UGT1A7, PTPN3, METTL4, CLDN10, RGS17, AARD, FGF1, MTCL2, NMUR2, SMPD3, STX6, FH, KALRN, HACD4, GLUD2, CCDC28B, PPP2R3A, ABHD17C, ITGA10, GPR148, IGBP1, NSD1, INIP, GTSF1L, ZNF679, ISG20L2, PRTFDC1, PLAAT5, DSTYK, AKNAD1, HMGA2, C12orf75, MFSD6, BPNT2, TCEAL5, EXOC3L2, CASP1, TOPBP1, KRT3, CDC20, FCRL5, ARHGAP26, CNDP1, BMPR2, SERPINE1, AKR1C8, EEF1AKMT1, NPAS1, GFI1, MMP21, SMC2, ATG9B, LRRC69, HTR3E, GALM, HEPACAM2, HTR3A, TFB1M, HASPIN, DUOX1, LAMA4, NRBP1, CDK5RAP3, ETV4, SALL2, PIRT, SPAG17, UGT8, ARPP21, KLHL26, ZFP37, DNAH10, SHC4, MMP7, BPIFC, GPR137C, ACYP1, FBXO3, CHSY1, AURKAIP1, C20orf203, ACTR3B, KRT80, CHAT, CCDC73, STK11, RPL31, MYPN, CACNB4, CNN3, CAMK2B, SZT2, KCNH7, SULF1, FAM135A, CEP41, GPR6, EFCAB5, GARIN5A, NECTIN3, FOXI2, CABLES1, IL2RG, CAST, EIF4E3, DST, ELMO1, KCNJ5, SOD3, PEF1, GATA4, CRHR2, CCDC13, VSIG1, YTHDF3, HPS1, FAM149A, RPS6KA1, IGFBP1, NUDCD2, COL10A1, PRR30, RAB12, PRPF38B, CCNJL, PRKD3, UGT1A6, LYG2, NR3C2, CCDC74A, RTL4, B2M, KLRD1, KAZN, PATE4, HYAL2, IFNB1, SLF2, DMBT1, DCD, PIP, FRYL, NTF3, TLR7, NRTN, ADAMTSL3, STARD13, CCS, NUP160, MLXIPL, ZNF569, CELA3B, MYOZ3, NUP43, POLI, WNT2, PEX39, FECH, VKORC1, CST9L, KIF2C, MEF2D, CLXN, OR4C15, POLQ, GPR174, WHAMM, KCNQ5, TUBB2A, ARHGEF4, CHGA, DIO2, SRF, EDDM3A, TOLLIP, PAGE3, TMCO1, SH2D6, NFIX, NCOA4, SUCNR1, MYOT, VPS4A, CNTN4, ANKRD6, GTF2H3, CEP63, DDAH1, RAVER1, HTR1B, GATC, TMED4, GLOD4, IL37, ZNF382, KRTAP3-2, SFMBT1, PTPRE, OR2T10, MGLL, SOST, SPATA6, FILIP1, C10orf88, SYNGR1, COPS3, MLIP, DTNA, ZKSCAN3, SUN3, CNKSR2, TRMT2A, CREG1, MYH1, GALK2, ARL13A, ARFIP2, TAF6L, AKAP4, ITGB1BP2, CDC7, SLC22A23, STAC2, TCEAL8, CYP4V2, OR10G4, ENGASE, KCNC2, KCNA6, GPR156, RPL35A, ALG11, ABCB8, ART3, MACROD2, FGF11, SLC43A1, PPM1B, AMACR, LAMP5, S100P, SRSF3, TBC1D21, KRTAP19-4, PRRG4, OR8A1, NUAK2, CERKL, BMF, ITGBL1, EPB41L4A, GMPPA, BLMH, U2SURP, ATXN1, CD55, SOX6, NCKIPSD, TSPAN7, GCOM1, KIF24, POMGNT1, TCTN2, CYP2E1, ZNF621, MRPL42, WLS, PATL1, H2BC5, SLC23A1, AP1AR, KLHL33, TYR, TM9SF4, ZSWIM5, STAMBP, TEX44, LAPTM5, ANP32D, ITPR2, ADPGK, STAB2, MID1, OGFRL1, TMEM87B, SLC10A5, RNASE7, HAPLN1, PIP5KL1, PIK3R6, ACTL8, OR51F1, AMPD2, SYCN, ANKMY2, ACTL6B, DDX54, C6, RB1, ARPC5L, PRAMEF22, CAPN6, PODXL2, GRAMD2B, NLRC4, XKR8, TEX9, FAM221A, GOLGA8B, ANO3, RBM47, REP15, HSD17B3, SMCO2, ANKRD34B, FBXL3, ATRAID, TNXB, ZNF215, CCR5, RRAD, ADAT1, KBTBD6, ABI3BP, SCT, THBS4, NFATC3, KRT33A, SNX30, PHYHD1, TOMM40, STAU1, POTEA, SPZ1, PRDM9, CD80, CDC25C, ACSM3, TAS2R39, INTS10, VPS50, RAD54L, CD320, XIRP2, CFAP161, TRMT11, BLZF1, ACTC1, POLR2C, C4orf33, FMN1, PLXNA4, ZMYM3, SOX12, DAAM2, SIRT2, HMGB4, MYO16, ZAP70, IL17F, PDSS1, RAP1GDS1, AKR1C1, ZNF385A, UBA3, IL9R, SPP1, PLK2, OR1L4, MAN1C1, SSR3, KRT73, MASP2, SLC60A1, CHST9, AFAP1L2, SPIDR, NMUR1, KLHL36, DPM1, BMP15, MDH1, HS3ST5, RCAN1, PGLYRP4, GNG7, ATXN2L, RPL27A, TNS1, AQP10, DNAJC22, CCDC112, OR8J3, DRP2, SLC22A1, NDUFB11, TCOF1, HOATZ, OR52N2, LGALS8, LRRC4, IRAG1, WNT7A, NUBPL, TMEM150C, ACSL1, SPACA3, ARFIP1, KCNN3, RRM2B, NDST4, CAPSL, GMIP, NDRG3, RAB31, FIGNL2, TPP2, ZNHIT1, HFM1, ALKBH8, OSBP, CPEB2, GFOD1, NME5, KCNIP4, LCE1D, MRPS25, MMP19, EDA, SOCS6, TBX15, EGFLAM, UPB1, GSTZ1, BFSP2, CHST12, GDF2, ITGB4, ZNF280D, PCNX2, PRAMEF12, TMEM202, OR56A1, PRX, KRTAP22-1, ITPRIPL2, ATP1B3, NUTF2, PRKG1, C11orf96, GGT6, KRTAP15-1, LATS2, GRIA4, TXNRD1, N4BP1, MANF, SORBS1, SYT6, MYLK, DMTN, TMEM132B, SLC38A2, OR52E8, MORN5, SSB, SHROOM4, ASB14, CRTAP, SERPINB1, RXRG, SUPT16H, FAU, ST6GALNAC6, PEX2, IKBKG, ADCY6, TP63, MRGPRF, CHST7, TRAPPC2L, EEPD1, IFI44L, CORT, ZNF649, HYPK, SMIM3, TLX2, MIER1, VTN, PAX1, CYP2F1, NR2F1, RAB40AL, NWD2, FBXO34, MVB12B, TMEM72, RPL12, GLCE, ZFAND1, CCN4, HOXB6, GPX6, CNTN5, SPATA22, PBLD, EDIL3, ANKRD34C, DCAF4L2, NIBAN1, LUZP1, CENPU, MESD, KIAA1671, PPARGC1A, TGM1, ARL5C, FAR1, DELE1, COL8A1, OR6C3, UNC119, SFN, SATL1, TSHB, KRTAP6-1, DACT3, PLPBP, OPRK1, FAM53A, SF3A1, HSPA1B, ABCG4, FNDC3A, H4C8, OR52L1, MRPL54, COL17A1, EIF4A1, PPIP5K2, FBXL13, SGCZ, ZSCAN4, KLF2, ATP13A2, TNRC6C, B9D2, BAD, TMCO6, CADM3, TNFAIP1, MAFF, ALOX5AP, TAC4, ASXL3, USP37, AP3B1, GPR50, FMNL2, OPRM1, PEX26, SDC4, IGSF11, GRID1, BRD9, TP53, TDG, SMDT1, OLFML2B, OR4X1, SLC30A8, TRIM44, SULT1C4, TAF11, KRTDAP, UBASH3B, CACNB2, PLCD1, TMEM129, SEC31B, TAS2R60, NXPH2, ZFPM2, SGK2, CDC42EP3, AP1S2, ROBO1, TOX3, ARHGDIG, NLRP6, SUPV3L1, AAGAB, ARHGAP12, ZSCAN20, GID8, P2RY14, PAXBP1, FFAR1, DEFB128, OR1L8, ZNF331, GAS7, FARS2, UCHL3, PPIH, GBP3, ANP32E, DYRK1A, IGSF1, RPS9, SCAND3, RUNDC3B, C1QTNF7, C14orf132, ZP2, CDH23, KRTAP20-4, OAT, PALS1, ANKRD46, HBQ1, HSP90B1, PDE6B, OR2A5, METTL13, GPD1L, RFX8, SLC6A1, ATP2A2, CXCR1, CENPQ, ERBIN, LRTOMT, ANKLE1, C16orf89, NVL, ATP8A2, RAD21L1, NTM, ZC4H2, SP5, SEMA3F, STK36, OR2T27, MBP, SPDL1, STOML2, SLAIN1, RNF128, KIF11, DEFB132, PLS1, SULT2A1, TMEM213, ITGA2B, VPS33B, LSM7, CLPB, IFNL1, DPYSL2, WDR33, PRDX4, HHLA1, CASP8AP2, NDUFAF2, SLC34A2, TBCCD1, BCL2L14, ALAS1, PRAMEF14, CC2D2B, RBMS2, ENOX1, USP50, UTRN, NEURL3, TVP23B, CACNA1F, SNX2, BTBD3, KRT40, POLR1B, AKAP14, TMEM117, LRRC4C, AKAP19, LYN, PCSK7, SPACA9, SERAC1, API5, OR4L1, MVK, SF1, BCO2, TRAF5, GFRA3, OR2AE1, FAM161A, FSCN3, FBXW12, SRP14, NOL8, SPAG16, AFG2B, RTN2, TMEM268, RPS6KL1, LRFN2, DHRS12, PLAAT3, VPS35, LONRF2, CCNE1, AWAT2, IL13, ACP7, ATXN7L1, ZDHHC12, LPXN, CSMD3, SIRAL2, EIF3J, UBE2A, FCMR, PGAP3, SRPX2, LY6G6C, HRH1, BNC2, BEST3, AFF3, OR5T2, AQP2, TMEM71, ETV3, VPS37A, ARHGDIA, USP42, VLDLR, MRPL44, SLC8A3, CTSO, LHFPL2, LAMB1, PPT1, CWF19L2, RC3H1, UPRT, CMBL, WNT8A, INTS15, PCGF5, ALKBH6, ITLN2, KDM6A, SNAPC3, SLC38A5, CRIPTO3, SPMIP9, INPP5F, SLC6A18, CRK, SLC7A8, SLC2A9, HVCN1, USP51, MTMR1, RBM6, ADAM11, CLUL1, VPS25, RPRM, RAET1E, KDSR, CDK7, MON1A, NCK1, DYSF, CDC42EP4, ADH5, SYNPO2L, PEX5L, NOM1, GAN, RALA, ZNF446, RWDD2B, ZNF804A, PRICKLE1, PRXL2B, ZNF487, SHROOM3, OCIAD2, RAB27A, FUT8, CHRNA1, MED19, EZHIP, SOX7, ELOVL3, OR5H2, CXorf58, TP53AIP1, ZC3H14, OR10G8, YWHAB, DGKK, DDIT4, GRN, ASCC1, KCNE1, GFPT1, AKAP5, MCUB, MGA, FERRY3, ABCA8, SLC17A5, KLHL1, PPM1J, TMX1, SEL1L3, GDPD5, SPMIP8, GRAP2, C12orf56, SV2B, TIGD3, ZNF711, SLC35C1, TAT, TMEM35A, ADAD1, PTPN20, ZPBP, RGS7BP, NEK5, MAGT1, OR4F6, VGLL1, NEMP2, BTG3, AGAP2, RAB9B, KRT33B, ARGFX, FAHD1, NTRK2, PTGS2, FRMPD2, PRRG3, TGM2, KLRG1, C5, ASCL4, WAPL, ATP1A2, FAM120C, EIF4ENIF1, SRGAP3, DNAJB7, MLF2, OR2AG1, SHC1, NUDC, RNF38, ZMAT1, OR6S1, ZRANB2, SGK1, KRABD4, VCF1, PABPC4L, IZUMO1, VANGL2, CDH16, RUFY1, FLYWCH1, USP31, KRT27, SVEP1, PDE4C, LAX1, SMIM43, CACNG2, AADACL3, BMAL2, TRIM67, FOXN1, OSBPL1A, SH3BP4, BMP5, CALCA, CNIH4, HLA-DMB, PLA2G12B, SPX, KCNJ16, SECISBP2L, ZFYVE1, ZFAND5, ANKRD13B, EVI2A, DIXDC1, AQP4, SLC25A2, PRSS37, GNA15, CRISP3, SERPINB10, RAP1B, ZBTB33, MAGEB1, EPHX2, IL10RB, HPF1, NNMT, C1QL4, GOLGA8A, OR4S1, KCTD1, TASOR, RGS16, LGALS7, SOAT2, TBC1D14, PHKG1, FAM156A, OR52I1, ESAM, NUP133, KIF6, C2CD5, THAP2, TMEM63B, ALG3, DSEL, MALL, CCL3L1, ARL14, TSPAN6, HPSE2, FAF2, VPS41, TMEM185A, CACNG1, UBE2Z, SPATA9, ARHGEF33, KCNJ1, SPANXN3, RUFY3, SLC35E4, DNAJC3, CLHC1, KLF14, PRSS50, OXTR, DLG3, IGSF6, RFT1, RCC1, SLC46A1, SATB1, SLCO2B1, C2orf15, OR2G2, PAK2, DIDO1, PTPRA, NME6, PMPCA, OR2L3, FAM241B, FANCF, HINT3, FUT5, MRAP2, RETREG1, MIOX, TMOD4, NECTIN1, MSANTD2, TSPEAR, PCDHB2, C9orf78, RTN1, LCN6, ZNF398, CAVIN2, OSBPL6, MFSD2A, CPSF3, HRH2, PRRT1, STX7, KBTBD7, FAM168B, SLC36A2, TRIOBP, CHST2, PPP2R1B, ROCK2, MCFD2, CDC20B, ZNF714, ATP6V1F, LNPEP, NOL7, IL17RD, BRWD1, SPINK5, FUT9, MYL1, EIF4EBP1, MIXL1, KIAA0408, GPHA2, POLR1F, BRS3, SYTL2, C20orf141, TMEM116, NAALAD2, ABCG2, TF, OTOP1, CSAD, OST4, B3GLCT, OR4A16, MAP2K3, TFDP1, LRRC74A, RUSF1, ZNF415, SH2B1, SPACA5B, SRRM2, PDAP1, PDE2A, TTLL11, TNFRSF19, FGFBP1, SPMIP6, TRAPPC2, GAPVD1, FAM135B, ASIC1, DDR2, OR52J3, SPMIP4, SESTD1, GARIN4, ZNF793, DRC1, H2AC1, PDE3B, PHLDB2, LNPK, MYL9, TTC39A, FUT2, ANKRD27, CAVIN4, MMP15, PHKA1, HLA-DRB5, MPEG1, ACTL10, FAM181B, FAM3D, SYNE2, ZNF584, OR10P1, CLCA1, ENTREP3, ZSCAN32, RPS23, PIK3C3, KPTN, PELI2, PRSS35, RIPOR2, HMBS, PKM, LGI3, IGLON5, PEX1, KLK1, ZSCAN9, BRMS1, PGD, OR6C1, PLEKHA5, GTF2E1, SPNS2, AKTIP, NSUN7, PRELID3A, JHY, CDC14B, TOX, EPB41L1, PRG3, TENM1, WASHC4, ZNF385B, AGTRAP, CALHM3, CYB5A, SLCO1B1, DIS3L, NEB, WWC1, ZSCAN31, LY6G5C, PTPRR, PRR18, EIF5AL1, GPX8, SLC9C1, GUCA1A, TMEM201, BMPR1B, GNG8, FCN2, TIPE3, AOC2, FJX1, PTPRO, DEGS1, HOXD12, ARHGEF1, DARS2, PCBP3, YJU2B, CAGE1, HNF1B, CD247, MYL6, ATP5F1A, GPR149, ARHGEF18, CSF2RB, METTL15, SETBP1, TDRP, SP9, STH, LPAR1, FBXO41, SCGB3A2, FAM13B, RBP1, KCNMB3, PLEKHG3, SKA1, GAB2, CEBPA, TBC1D31, ZNF560, STMN1, RHAG, UBE2U, RIMOC1, GHRL, ATL1, ARHGEF7, CLCN6, CTBS, EFHB, C5orf52, ABT1, PCDH15, RPF1, TAF5, MYOM2, SPC25, IQCF6, PRSS2, CITED4, CFHR4, ATP10B, UBE4A, TACR1, AOC3, DNAJC18, BEX3, DLEU7, NUP35, DEFB130A, RASGRP3, GUCY1B1, GINS3, MC4R, FOXD2, IL22, APOA5, SHCBP1L, SCN2A, TARP, TCAIM, SAP130, OR8D2, SNX12, MCTP2, OR4E2, RCL1, INO80D, POLA1, KMT5C, ZFP30, TECTB, RNF103, EYS, NCR2, SEL1L2, OR1K1, IL11RA, FLACC1, DLG5, TNFSF10, CD5L, SYN1, PSMD1, CAPN5, PAX6, MYH8, WDFY3, DPT, C1orf162, PARP9, LRRC19, KCNAB1, ZC3H8, RASA2, PDE8A, COMMD10, COQ6, PNPLA1, PACRGL, ABR, LRRCC1, ATP6V0E2, ADK, MAP2K7, NPFF, SCN9A, KRTAP10-10, EPC2, GALNT12, SLC35G5, MYO19, SNAP23, GPR37L1, POP5, DUSP10, DTNBP1, POLR1E, CS, ACTBL2, ASXL2, NOX4, G2E3, CDH26, APC, LZTFL1, LMO4, FOXR2, GLT8D2, DEFB127, CPAP, TIGD4, NECAP1, DSG4, SLC22A11, CACNG4, OR8G5, IPCEF1, SCAF11, LRP1, FOXD1, THUMPD3, CXCL3, ADAMTS1, ZBTB10, TRAPPC13, C6orf120, APOC3, SNX10, AHCYL1, MRPL48, CETN1, DISP2, CCNQ, TTF1, ARHGEF6, RHOT1, TEN1, RHOBTB2, HOXA7, GUCY1A1, GTF3C5, COX7A2, TAAR2, ZNF225, CDK1, DOCK2, TMED8, RAB18, TUBGCP3, CELA3A, KCTD15, RPL10L, PDE7A, CLCN5, CCDC106, TAS2R10, CEP55, PSMB8, MS4A10, HLA-DQA2, IGDCC4, ERBB2, TMCC1, LACC1, OR6A2, PARP15, CD1C, FGG, TRPC7, RABL3, IDH3G, PGAP4, MAP3K1, TOE1, KPNA7, DRC9, GADD45G, WNT4, FADS6, EIF3M, DBH, KPNA1, TAC3, DEFB112, NPAT, RGS3, MAGI3, MRPL19, NPFFR1, OXGR1, KANK2, CRHBP, DNAJC1, WHRN, ELK1, FEM1B, PAX4, COQ8A, PJA2, HOXB13, SLC41A3, MAGOH, CD72, PRKAR2B, RPGRIP1L, EVI5L, RCC2, PEX14, KCNA5, KIF13A, ABCB4, GALNT5, LILRA1, DNAJB2, NEK3, KRTAP19-3, TULP4, DTX2, CXorf51A, GEMIN6, SNRPB2, GCG, MPST, CLDN14, GIN1, SLC71A2, EIF3D, FBXO27, LRTM1, KRT36, FGF13, MFN1, PPP2CA, EVA1A, DRC3, GAS2, NKX2-4, TFDP3, FBLN5, COMMD1, EN2, SOWAHD, RNF151, GUCD1, RGS8, EPHA8, ZCCHC24, ZNF33B, BORCS5
Column: 13058_2014_470_MOESM3_ESM.xlsx-RU_and_RR_ChIP-chip_gene_lists-Unnamed_1
Caption: rate of <0.05, we found that Sox2 was bound to the promoter regions of 1,8**3**  Additional file 3: Table S2.: MCF7 reporter unresponsive (RU) and reporter responsive (RR) gene lists with chromatin immunoprecipitation (ChIP)-chip promoter microarray peak score >2.0-fold compared to input DNA (1830 + 456 genes). (XLSX 141 KB)

Genes (413): ELAVL4, DSC2, SYNE1, CAPN3, TACR2, LDLRAD4, GABRB3, CMAS, CNGA4, HAO2, LRRC7, HAUS2, COG2, PLXNA2, NUTF2, BCOR, PHYHIP, GFAP, SPACA5, DDO, ZNF433, APLP2, DDX17, PCDHA7, MYBPH, CACHD1, NAA60, TSC22D1, SLC25A25, CCR9, WDR44, ANKRD42, MAT1A, CD47, DNAJC27, FAM133B, GHRHR, ARHGAP12, LSM14B, ENTPD4, ATP9A, OR51G2, SLC1A6, MTMR10, OBI1, MSH2, ANO6, XG, CNTN5, MPP2, BNIP1, CX3CR1, GUCY1A1, BRD9, CDKL1, ZAR1, SIRPB2, MAD2L1, PLAG1, DYNLRB2, LRRC8D, ST14, SDHB, PLPPR1, KLK1, TRMT1, KCNJ15, SCIMP, EEFSEC, ZNF479, TCHH, CLU, SH2D3A, TBC1D22A, USP19, TAF6, FBN1, CALB2, CENPE, TAS2R39, TRPV2, OR4S1, LMNB1, RPS21, CD164, DMRTA1, MRPS21, SOX6, ADI1, ST8SIA6, FXYD6, FRMD1, DIAPH2, PPT1, MFSD1, ARPC5L, SAXO6, HSPB3, HLA-DMA, AS3MT, C11orf42, REST, PPP2R1B, POPDC1, GRIK1, CHD4, SLC38A1, C2CD2, NKD1, PIGO, ETFBKMT, NKX3-2, BAZ1B, EGFLAM, TMEM74B, LMO1, ERICH1, SSH1, LRTM1, TMEM170A, CDH17, IFRD1, PALM2AKAP2, ITGA4, DBT, MXRA7, NSFL1C, GALM, ESAM, C9orf72, PLP2, TGM6, MAPT, CKAP2, DST, GABRG3, PLPPR4, G3BP2, PTPRG, CLNK, KRTAP10-1, HPN, ABCC8, HACL1, TAS2R38, ESR2, ANKS1A, ATP6V0A1, HADH, OR2G3, HMBOX1, GC, WFDC12, CACNB2, LHCGR, LYVE1, AMFR, OR2B3, CRP, GREB1L, OR2Z1, BUB1B, ZNF404, GSTM3, ELF5, HEXIM2, FJX1, REG1B, GMIP, FKBPL, ATP2B2, ARL17B, SLC7A3, COPS5, PPARG, H3-5, TMEM216, LGR5, BMI1, POC1A, MUCL3, METTL21C, GLB1L3, ANGPTL2, HECW1, EIF2S1, NOP14, NDUFAF2, EPB41L3, PRRG3, CEP126, VWCE, CWC22, TAFA5, TRIM50, MSRA, BBIP1, TBX5, RBMS2, MFAP3, NPY, ADAM7, HDHD3, WFDC5, ATP6V1C2, EIF3M, CCDC102A, CHRNB1, OR52A5, VCAM1, HYLS1, TRIML1, IDNK, PLCZ1, CD52, GPX5, PHYKPL, DHX8, MYBPC1, KIAA0232, CXXC1, CPS1, COL4A5, LDHC, DACH2, BTBD8, PPP2R2A, NICN1, RYBP, HOPX, FZD2, IFT172, MAPDA, OR4X1, CASP5, DNAH6, TACO1, NSD3, ABHD6, GOT1L1, C11orf65, TRAPPC4, PITX2, TJP2, HEATR3, ZNF483, PURB, TXNRD1, OLFML1, GLRA3, RGS16, TMEM185B, LMBRD1, CMC1, ALKBH1, KIAA1217, ARL5C, SLC22A25, PPP1R3G, EPM2AIP1, FMR1, AGL, SMN2, ZC3HAV1, GLRX3, ROCK1, RRAGC, MYH9, REM2, RCAN3, SLCO2B1, MPZL1, FRG2C, SMAGP, RPA4, MPV17, OR10AD1, CCDC149, PIP4K2A, RHOT1, ANTXR1, DUSP21, CTDSPL, SORBS2, KRTAP10-4, FZD4, FAM120C, ZNF704, SMAD2, CD84, PI15, YIPF4, TNFAIP3, BMPR1A, TET1, SERINC2, ZNF79, KANK3, PROM1, RAB5C, ACTN2, CREG1, SPATA25, CXorf66, CD300C, GMCL1, ZDHHC21, SLC25A18, POU1F1, TDRP, RYK, NKAIN3, RAB11FIP1, ENTPD5, CPSF7, SF3B1, GPR4, VANGL2, FEZ1, NDUFS5, CDIN1, ITIH4, PATE1, SLC35F1, COX6C, HDHD5, OR5M11, TNFRSF9, DCDC2B, DHDDS, SLC35G1, MAP1LC3C, MACF1, MEGF11, SLC25A33, SGPL1, DMGDH, PTGDR, RFX6, NSMCE4A, ASZ1, CD34, CCR2, SYCE1L, NEBL, SLC25A43, MAP2K6, TMPRSS15, ARSL, COG5, MUC15, ITIH1, AR, PLPPR2, KCNJ1, KRTAP2-1, CLIC5, DCAF8, CD74, MYDGF, FYB1, SATL1, SGPP2, LGALS3BP, SVIL, OR51E2, ERC2, MLC1, NANOS2, PLAU, RASL10A, CYP11B2, OSBP, PHKG1, OR4Q3, SAXO5, CNEP1R1, SNX30, NBR1, NTM, TBC1D15, DPP6, PDE3A, ZC4H2, FGFR1, SLC8A3, LTA4H, SLC25A26, UQCRFS1, NPAS2, PRMT8, NR4A2, B3GAT1, CRTAM, TCF23, SGK1, UQCRH, PPDPFL, FAM221A, PSD3, OR1S1, TMEM245, GRAMD2B, NRG2, ETV4, ARHGEF7, EIF3H, WDR88, KCNA1, ULK2, FAM124A, MPZ, ZNF710
Column: 13058_2014_470_MOESM3_ESM.xlsx-RU_and_RR_ChIP-chip_gene_lists-Unnamed_6

Paper: PMC4303205
